Paper: PMC7167337
Source: Rummagene, which extracts columns of genes from supplementary tables. Genes are given as human symbols even where the study used another organism, and not in the table's order.

Column: v1.xml-Table_1-BBB_Transporters
Genes (8): ABCB1, ABCC4, ABCG2, SLC22A8, SLC2A1, SLC2A3, SLCO1A2, SLCO2B1
